Gene lists read by software from the paper's tables and supplementary files (Rummagene). Names were converted to human gene symbols, whatever the organism studied; row order is not kept.

Genes (9): C12orf57, C2, C3, C4A, C5, C6, C7, C9, SUPT20H
Column: 40478_2015_Article_184.nxml--Unnamed_0
Caption: about each tissue sample was obtained through the Autism Tissue Program online portal [http://www.autismbrainnet.com/about-us/portal/] [**2**]  Characteristics of control tissue samplesC1C2C3C4C5C6C7C8C9C10C11C12C13

Paper: PMC4307681
